Source: Rummagene, which extracts columns of genes from supplementary tables. Genes are given as human symbols even where the study used another organism, and not in the table's order.

Genes (44): A4GALT, ABO, APOH, BRCC3, CATSPERB, CPB2, CSRNP1, CYP27C1, CYP4V2, EDEM2, F10, F11, F2, F5, F8, F9, FGG, GP6, HIC1, HIVEP1, HLA-C, KNG1, MTHFR, MYRF, NOS3, NR1I2, PEPD, PLCG2, PLEK, PROC, PROCR, PROS1, RGS7, SBNO1, SCARA5, SERPINC1, SERPINE1, SLC44A2, STXBP5, TFPI, THBD, TSPAN15, VWF, ZFPM2
Column: main.nxml-Table-Gene

Paper: PMC11523315
